Paper: PMC11003160
Gene lists read by software from the paper's tables and supplementary files (Rummagene). Names were converted to human gene symbols, whatever the organism studied; row order is not kept.

Column: 12984_2024_Article_1326.nxml-Table_1-Level
Genes (8): C2, C4A, C5, C6, C7, CD4, CD6, SLC25A5
